Paper: PMC3922807
Source: Rummagene, which extracts columns of genes from supplementary tables. Genes are given as human symbols even where the study used another organism, and not in the table's order.

Column: pone.0088337.s004.docx-0-Gene
Caption: assays (Details of SNPs identified and reference sequences used from NCBI-GenBank are given in **Table S1**)  Details of SNPs identified in silico within TLR genes of sheep. (DOCX)  Click here for additional data file
Genes (8): TLR3, TLR5, TLR1, TLR6, TLR7, TLR2, TLR8, TLR9
